Paper: PMC4331717
Gene lists read by software from the paper's tables and supplementary files (Rummagene). Names were converted to human gene symbols, whatever the organism studied; row order is not kept.

Column: 1471-2164-16-S2-S3.pdf-9-Gene
Genes (19): KCNT1, ADGRV1, KCNB1, SCN1A, KCNQ3, SCN2A, STXBP1, GABRB3, GRIN2B, CUX2, NFASC, SCN8A, GABRA1, GRIN1, KCNQ2, ANK3, CDKL5, ALG13, GABRB1
